Paper: PMC13690961 (part 2 of 2)
Source: Rummagene, which extracts columns of genes from supplementary tables. Genes are given as human symbols even where the study used another organism, and not in the table's order.

Column: Table2.xlsx-Sheet1-Unnamed_37
Genes (50): ATP6V1F, BASP1, BST2, CALML3, COX8A, CXCL14, DAD1, EIF4EBP1, FTH1, FTL, IFI27, IFI6, IFITM3, ISG15, KRT14, KRT17, KRT5, KRT6A, LY6E, MIF, MRPL14, MRPL36, MRPL41, MT1E, MT1X, MT2A, NDUFA1, NDUFB10, NDUFB7, NDUFS5, NDUFS6, OST4, PDLIM1, PFDN2, PLP2, PPP1R14B, PSMB3, ROMO1, S100A10, S100A2, S100A6, S100A9, SF3B5, SFN, SNRPC, STOML2, TMEM256, TRMT112, TXN, ZNF593

Column: Table2.xlsx-Sheet1-Unnamed_38
Genes (50): ANXA1, AQP3, BPIFB2, BST2, CALML3, CALML5, CD24, COX8A, CSTA, CSTB, CXCL14, EIF4EBP1, FABP5, FTH1, FTL, GJB2, HSPA1A, HSPB1, IFI27, IFI6, IFITM3, ISG15, KRT1, KRT14, KRT16, KRT17, KRT5, KRT6A, KRT6B, KRT6C, KRT75, KRTDAP, LY6E, LYZ, MUC5B, PPDPF, S100A10, S100A14, S100A2, S100A6, S100A7, S100A8, S100A9, SFN, SLPI, SPRR1B, STATH, TFF3, TXN, ZG16B

Column: Table2.xlsx-Sheet1-Unnamed_39
Genes (50): ADM, ANKRD37, ANXA1, ARG2, ATF3, BTG2, CD83, CDKN1C, CEBPB, CEBPD, CITED2, CITED4, CKS2, CXCL1, CXCL2, CXCL3, DDIT3, DDIT4, DUSP1, EGR1, FOS, FOSB, GADD45A, GADD45B, GADD45G, HES1, HSPA1A, HSPA1B, HSPB1, ID2, ID3, IER2, IER3, JUNB, JUND, KLF2, MARCKSL1, MRPL18, NFKBIA, NRARP, PHLDA2, PMAIP1, PPP1R15A, RASD1, RGCC, RHOB, SERTAD1, SOCS1, TM4SF1, ZFP36

Column: Table2.xlsx-Sheet1-Unnamed_40
Genes (50): AGR2, AGR3, ALKBH7, AQP5, AZGP1, BPIFB1, BPIFB2, CDC42EP5, CEACAM6, CLDN10, COX8A, CPE, CRISP3, FAM3D, FTH1, FTL, GOLM1, JTB, KLK11, KLK12, KRT18, LRRC26, LYZ, MT1G, MUC5B, NDUFA1, NDUFB10, NDUFB7, NDUFS5, NKX3-1, NPDC1, NUDT8, OST4, PEBP1, PPDPF, PRDX4, S100A6, SCGB2A1, SLPI, SPDEF, TCN1, TFF3, TIMP1, TMEM238, TSPAN1, TSPAN13, TSPAN8, TSTD1, WDR83OS, ZG16B

Column: Table2.xlsx-Sheet1-Unnamed_41
Genes (50): ANXA1, C19orf33, CALML5, CDA, CEBPB, CNFN, CRABP2, CSTA, CSTB, DEFB1, FABP5, FTH1, FTL, HSPB1, IFI27, ISG15, KLK11, KRT14, KRT16, KRT17, KRT5, KRT6A, KRT6B, KRT6C, KRTDAP, LGALS7, LGALS7B, LY6D, MIF, NDUFA1, NDUFS5, OST4, PI3, S100A10, S100A12, S100A14, S100A2, S100A6, S100A7, S100A8, S100A9, SBSN, SERPINB1, SERPINB3, SERPINB4, SFN, SLPI, SPRR1B, SPRR2D, TXN

Column: Table2.xlsx-Sheet1-Unnamed_42
Genes (50): AREG, BASP1, BST2, COL17A1, CRIP1, EEF1G, EGR1, F3, FTH1, FTL, GJB2, HMGA1, IER3, IFI27, IFI6, IGFBP3, IGFBP6, IGFBP7, IL1A, ISG15, KLK5, KRT14, KRT16, KRT17, KRT19, KRT5, KRT6A, KRT6B, LAMB3, MMP1, MMP10, MMP3, MT2A, PLAU, PTHLH, PTMS, RHOB, S100A10, S100A14, S100A2, S100A6, S100A7, S100A9, SERPINE1, SFN, SLC2A1, SLC7A5, TIMP1, TIMP3, TXN

Column: Table2.xlsx-Sheet1-Unnamed_43
Genes (50): AREG, ATP1B3, BIRC5, BST2, C12orf75, CCNB1, CDC20, CDKN3, CEP55, CKB, CKS1B, CKS2, COL17A1, F3, FTH1, HMGB2, HTRA1, IFI27, IFI6, IGFBP3, ISG15, KRT14, KRT17, KRT5, KRT6A, LAMB3, LY6E, MIF, MMP1, MMP3, MT1E, MT2A, MYBL2, NDUFS6, PPP1R14B, PTHLH, RPL17, S100A10, S100A14, S100A2, S100A6, S100A8, S100A9, SFN, SLC7A5, TIMP1, TOP2A, TPX2, UBE2C, VIM

Column: Table2.xlsx-Sheet1-Unnamed_44
Genes (50): ATP6V0C, ATP6V1F, CHCHD10, CKLF, COX8A, DAD1, EEF1G, ERH, FOS, FOSB, FTH1, FTL, GABARAP, GADD45B, HSPA1A, HSPA1B, HSPB1, IER3, IFITM2, IFITM3, IGFBP4, JUNB, JUND, LDHB, LGALS1, LUM, MIF, MRPL14, MT1E, MT1X, MT2A, NDUFA1, NDUFB10, NDUFS5, NME2, NXT1, OST4, PFDN2, PPDPF, ROMO1, RPL17, S100A10, S100A4, S100A6, SERTAD1, TIMP1, TXN, UXT, VIM, WDR83OS

Column: Table2.xlsx-Sheet1-Unnamed_45
Genes (50): ADIRF, ATP6V1F, BANF1, C12orf57, C19orf33, CHCHD1, COX14, COX8A, DAD1, DUSP23, ERH, FTL, IFITM3, JOSD2, KLK8, KRT14, LAMTOR2, LGALS7, LGALS7B, MIF, MRPL14, MRPL36, MRPL41, MRPS34, MT1E, MT1X, MT2A, NDUFA1, NDUFAB1, NDUFB3, NDUFB7, NDUFS5, NENF, OST4, PFDN2, PHLDA2, POLR2J, PSMB3, ROMO1, S100A10, S100A2, SF3B5, SNRPC, TMEM141, TRAPPC1, TRMT112, TSTD1, TXN, UXT, WDR83OS

Column: Table2.xlsx-Sheet1-Unnamed_46
Genes (50): ADM, AMTN, ANXA1, BST2, CAV1, CD74, COL17A1, CXCL14, DAD1, DUSP1, EEF1G, EFNA1, FABP5, FOS, FTH1, FTL, HSPB1, IFI27, IFI6, IFITM1, IFITM3, KRT14, KRT17, KRT5, KRT6A, KRT6B, LAMB3, LGALS7, LYPD3, MIF, MMP3, MT1E, MT1X, MT2A, NFKBIA, PDLIM1, PDPN, RBP1, RPL17, S100A10, S100A2, S100A8, S100A9, SAA1, SERPINE1, SFN, SLC2A1, TNFRSF12A, TXN, UBE2L6

Column: Table2.xlsx-Sheet1-Unnamed_47
Genes (50): ANXA1, CBR1, CD320, COL17A1, CYC1, DDIT4, DNPH1, DUSP1, ECHS1, EEF1G, EIF4EBP1, ETHE1, FGFBP1, FOS, FTH1, FTL, GJB2, IFI27, IFITM1, IFITM3, KRT14, KRT17, KRT5, KRT6A, KRT6B, KRT6C, LDHB, MAGEA4, MIF, MRPL14, MRPL24, MRPS12, MRPS24, MRPS26, MRPS34, MT1X, MT2A, NDUFB7, NHP2, NME2, PCNA, PLEK2, PRDX2, RPL17, S100A10, S100A2, S100A6, S100A9, SLC2A1, STOML2

Column: Table2.xlsx-Sheet1-Unnamed_48
Genes (50): ANXA1, ATP1B3, BIRC5, CBR1, CCNB1, CCNB2, CDC20, CDKN3, CENPW, CKS1B, CKS2, COX8A, CXCL14, DLGAP5, EEF1G, FABP5, FGFBP1, FTH1, FTL, HMGB2, HSPB1, IFI27, IFITM1, IFITM3, KRT14, KRT17, KRT5, KRT6A, MIF, MT1X, MT2A, NDUFB10, NDUFS5, NME2, NUDT1, NUSAP1, PBK, PSMB3, PTTG1, RPL17, S100A10, S100A2, S100A6, S100A8, S100A9, TK1, TPX2, TRMT112, TXN, ZWINT

Column: Table2.xlsx-Sheet1-Unnamed_49
Genes (50): ADM, ANXA1, CA2, CDA, CLDN7, COXFA4L2, CSTA, CSTB, DDIT4, DUSP1, EEF1G, FABP5, FTL, GJB2, HSPB1, ID1, IFI27, IFITM3, IGFBP3, IL1RN, ISG15, KLK8, KRT14, KRT16, KRT17, KRT5, KRT6A, KRT6B, KRT6C, LGALS7, LY6D, LYPD3, MIF, MT2A, RBP1, RPL17, S100A10, S100A14, S100A2, S100A6, S100A7, S100A8, S100A9, SERPINB2, SFN, SLC2A1, SLPI, SPRR1B, SPRR2D, TXN

Column: Table2.xlsx-Sheet1-Unnamed_50
Genes (50): ADM, ANXA1, ATP1B3, BST2, CAV1, CBR1, CD74, COL17A1, CXCL14, DDIT4, DUSP1, EEF1G, FOS, FTH1, FTL, HMGN3, HSPB1, IFI27, IFI6, IFITM1, IFITM3, IGFBP3, ISG15, KRT14, KRT16, KRT17, KRT5, KRT6A, KRT6C, LGALS7, MIF, MT1E, MT1X, MT2A, NDUFS5, NFKBIA, PDLIM1, PLP2, PRDX2, RPL17, S100A10, S100A2, S100A6, S100A8, S100A9, SAA1, SLC2A1, TRMT112, TXN, TXNIP

Column: Table2.xlsx-Sheet1-Unnamed_51
Genes (50): ANXA1, ATP1B3, BST2, CALML5, CD74, DUSP1, EEF1G, EGR1, FABP5, FOS, FTH1, FTL, GPNMB, HLA-DMA, HLA-DRA, HLA-DRB1, HLA-DRB5, HSPB1, IER2, IFI27, IFITM1, IFITM2, IFITM3, KRT14, KRT17, KRT19, KRT5, KRT6A, LGALS7B, LY6D, LY6E, MAGEA4, MIF, MT1X, MT2A, NDUFS6, NFKBIA, NME2, PPP1R15A, PSMB3, PSMB9, S100A10, S100A2, S100A6, S100A7, S100A8, S100A9, SAA1, TNFSF10, TXN

Column: Table2.xlsx-Sheet1-Unnamed_52
Genes (50): BST2, CALML5, CLDN1, CLDN7, COXFA4L3, CST6, CSTB, DUSP1, EFNA1, FOS, FTH1, FTL, GADD45B, HLA-DRA, HMGA1, HSPB1, IER2, IFI27, IL1RN, ISG15, JUNB, KLK10, KLK11, KLK6, KLK7, KLK8, KRT17, KRT19, KRT23, KRT7, LCN2, MRPS24, NCCRP1, NDUFB7, NFKBIA, PDZK1IP1, PPP1R15A, PRSS3, PSMB3, RHCG, S100A7, S100A8, S100A9, SLPI, SPRR1A, SPRR1B, SPRR2A, SPRR2D, SULT2B1, TMPRSS11E

Column: Table2.xlsx-Sheet1-Unnamed_53
Genes (50): ANXA1, BIRC5, BST2, CCNB1, CCNB2, CD74, CDC20, CENPW, DDIT4, DUSP1, FABP5, FOS, FTH1, GMNN, HLA-DRA, HLA-DRB1, HMGB2, HSPB1, IFI27, IFITM1, IFITM3, KRT14, KRT17, KRT18, KRT19, KRT5, KRT6A, LGALS1, LGALS7B, LY6D, LY6E, MIF, MT2A, NDUFA1, NDUFS6, NFKBIA, PSMB3, PSMB9, PTTG1, RPL17, S100A10, S100A14, S100A2, S100A6, S100A9, TK1, TNFRSF12A, TRMT112, TXN, UBE2C

Column: Table2.xlsx-Sheet1-Unnamed_54
Genes (50): ANXA1, CALML3, CALML5, COXFA4L2, CRABP2, CSTB, CXCL14, DDIT4, DUSP1, EGR1, FABP5, FOS, FTH1, FTL, GJB2, GJB6, GPNMB, HSPB1, IER2, IFI27, IFITM3, KRT14, KRT16, KRT17, KRT19, KRT5, KRT6A, KRT6B, LGALS1, LGALS7, LGALS7B, LY6D, MFAP2, MIF, MT1X, MT2A, NFKBIA, PLP2, S100A10, S100A14, S100A2, S100A6, S100A8, S100A9, SERPINE1, SFN, SLC2A1, TIMP3, TRMT112, TXN

Column: Table2.xlsx-Sheet1-Unnamed_55
Genes (50): AGPAT2, APOBEC3C, BRK1, CCNA1, CDA, CDC26, CKS1B, CRABP2, CYC1, DDX47, DGUOK, DUSP1, EBP, GAL, GJB2, GSTO1, GTF3C6, GTSF1, IL32, JTB, KLK10, KLK9, KRT14, KRT17, KRT6B, LDHB, MAGEA6, METTL1, MFAP2, MRPL18, MRPL24, MRPL39, MRPL40, MRPL47, MRPS12, MRPS18A, NDUFA8, NDUFAB1, NGRN, NHP2, OSTF1, PDPN, PRSS3, RNASEH2A, RRAGA, SPRR1B, STOML2, TIMM23, TM4SF1, TNFRSF6B

Column: Table2.xlsx-Sheet1-Unnamed_56
Genes (50): AKR1B10, AKR1C1, ALDH3A1, ATP1B3, BIRC5, CDC20, CENPW, CES1, CKLF, CKS1B, EEF1G, EPCAM, FEN1, FGFBP2, FTH1, FTL, GINS2, GMNN, GSTM1, HMGB2, IFI27, KRT17, KRT18, KRT5, KRT6A, LDHB, MDK, MIF, NDUFA1, NDUFA6, NDUFS6, NME2, NQO1, NUDT1, NUSAP1, PCNA, PSMB3, PTHLH, PTTG1, RPL39L, S100A10, S100A6, SNRPC, TK1, TMEM14A, TRMT112, TXN, TYMS, UBE2T, UGT1A6

Column: Table2.xlsx-Sheet1-Unnamed_57
Genes (50): ADH7, AKR1B10, AKR1C1, AKR1C3, ALDH1A1, ALDH3A1, ANXA1, APMAP, ATP1B3, CBR1, CES1, CYC1, CYP4F11, CYP4F3, DUSP1, EEF1G, EFNA1, EID1, EMC7, EPCAM, FGFBP2, FOS, FTH1, FTL, GABARAP, GPC3, GPNMB, GPX2, GSTA1, GSTM1, IFI27, KRT17, LDHB, MAGEA3, MAGEA4, MIF, NFKBIA, NGRN, NQO1, NTS, OST4, OSTC, OSTF1, PTGR1, RAET1L, RBP1, SLC2A1, TM4SF1, TSTD1, UGT1A6

Column: Table2.xlsx-Sheet1-Unnamed_58
Genes (49): ADH7, AKR1B10, AKR1C1, AKR1C2, ALDH3A1, ANXA1, ATP1B3, C1orf56, CES1, CSTB, CYP4F11, DUSP1, EEF1G, EGR1, EPCAM, FGFBP2, FOS, FTH1, FTL, GPX2, GSTM1, GSTM3, HSPA1A, HSPB1, IER2, IFI27, IFI6, KRT14, KRT17, KRT19, KRT5, KRT6A, LDHB, MDK, MIF, NDUFA1, NDUFS6, NFKBIA, NQO1, OST4, RBP1, S100A10, S100A6, SLC2A1, TM4SF1, TRMT112, TXN, UCHL1, UGT1A6

Column: Table2.xlsx-Sheet1-Unnamed_59
Genes (50): AKR1B10, ANXA1, ATP1B3, CAV1, CLMB, CSTB, DAD1, EEF1G, EMP3, FOSL1, FTH1, FTL, GPR87, GPX4, HSPB1, IFI27, ISG15, KRT14, KRT16, KRT17, KRT6A, KRT6B, LAMB3, LEMD1, LGALS1, LGALS7, LGALS7B, LYPD3, MAGEA4, MIF, MT1X, NFKBIA, NME2, ODC1, OST4, PHLDA2, PLAU, PSMB3, PTHLH, RBP1, RPL17, S100A10, S100A2, S100A6, SFN, SLC2A1, STOML2, TNFRSF12A, TRMT112, TXN

Column: Table2.xlsx-Sheet1-Unnamed_60
Genes (50): AKR1B10, AKR1C1, ALDH3A1, ATP1B3, CALML3, CBR1, CES1, CYP4F11, EEF1G, EPCAM, FGFBP2, FTH1, FTL, GPX2, GSTM1, IFI27, IFI6, IFITM3, KLK5, KLK6, KLK8, KRT14, KRT17, KRT5, KRT6A, LAMB3, LDHB, LGALS7B, MDK, MIF, MRPS24, NDUFA1, NDUFS5, NDUFS6, NME2, NQO1, OST4, PEBP1, PRDX4, PSMB3, PTGR1, RBP1, S100A10, S100A6, SLC2A1, SNRPC, TM4SF1, TXN, UCHL1, UGT1A6

Column: Table2.xlsx-Sheet1-Unnamed_61
Genes (50): ATP1B3, BST2, CA2, CALML3, CBR1, CD74, COX8A, CXCL14, CYC1, DAD1, EEF1G, FABP5, FGFBP1, FTH1, FTL, GJB2, GJB6, GPNMB, HSPB1, IFI27, IFITM1, IFITM3, IGFBP6, KRT14, KRT16, KRT17, KRT5, KRT6A, KRT6B, LDHB, LGALS7, LGALS7B, MIF, MRPS18B, MRPS34, NDUFA1, NDUFAB1, NDUFS6, NHP2, NME2, PRDX4, PSMB3, RPL17, S100A10, S100A14, S100A2, S100A6, SLC2A1, TNFRSF12A, TRMT112

Column: Table2.xlsx-Sheet1-Unnamed_62
Genes (50): ATP1B3, ATP6V1F, BST2, CA2, CALML3, CBR1, CD74, COL17A1, CXCL14, CYC1, DAD1, DDX47, EEF1G, EIF4EBP1, FABP5, FOS, FTH1, FTL, GPX4, GSTO1, HLA-DRB1, HSPB1, IFI27, IFITM1, IFITM3, IGFBP6, KRT14, KRT17, KRT5, KRT6A, LAMB3, LDHB, LY6E, MIF, MRPS18B, MT1E, MT2A, NDUFB10, NME2, NQO1, PLEK2, PRDX2, PSMB3, PSMB9, S100A10, S100A2, S100A6, STOML2, TRMT112, UBE2L6

Column: Table2.xlsx-Sheet1-Unnamed_63
Genes (50): ATP1B3, BIRC5, BST2, CA2, CCNB1, CCNB2, CD74, CDC20, CDKN3, CKS1B, COX8A, CXCL14, CYC1, DAD1, EEF1G, FABP5, FTH1, FTL, GJB2, HMGB2, HSPB1, IFI27, IFITM1, IFITM3, IGFBP6, KRT14, KRT17, KRT5, KRT6A, LDHB, MIF, MRPS18B, MT2A, NDUFA1, NDUFB10, NME2, PCNA, PSMB3, PSMB9, PTTG1, RPL17, S100A10, S100A2, S100A6, THOC6, TIMM10, TK1, TOMM6, TRMT112, UBE2L6

Column: Table2.xlsx-Sheet1-Unnamed_64
Genes (49): ATP1B3, BST2, CBR1, CD74, CKB, COL17A1, CXCL14, DDIT4, DUSP1, EEF1G, EGR1, FABP5, FOS, FTH1, FTL, GPNMB, GPX4, HLA-DRA, HLA-DRB1, HSPB1, ID1, IFI27, IFI6, IFITM1, IFITM3, IGFBP6, KRT14, KRT15, KRT17, KRT5, KRT6A, LAMB3, LY6E, MIF, MRPS18B, NDUFS5, NFKBIA, OST4, POLR2G, PRDX2, PSMB9, S100A2, S100A6, SLC2A1, TNFSF10, TOMM6, TRMT112, UBE2L6, WDR83OS

Column: Table2.xlsx-Sheet1-Unnamed_65
Genes (50): ADM, ANXA1, CD24, EMC7, FOS, FTH1, G0S2, GJB2, GJB5, IFI27, IFI6, IL1RN, KHDC1L, KRT14, KRT16, KRT17, KRT5, KRT6A, KRT6B, LAMB3, MIF, MMP9, NDUFA1, NDUFS5, NFKBIA, NGRN, ODC1, PBDC1, PDLIM1, PLAU, PLP2, PPP1R15A, PTHLH, RBP1, RNASEK, S100A10, S100A2, S100A6, S100A8, S100A9, SERPINE1, SFN, SLC2A1, SPRR1B, TM4SF1, TNFRSF12A, TRMT112, XTBD1, ZFP36, ZGPAT

Column: Table2.xlsx-Sheet1-Unnamed_66
Genes (50): ANXA1, ATP1B3, BST2, CA2, CALML3, CBR1, CSTB, DUSP1, EEF1G, FABP5, FGFBP1, FOS, FTH1, FTL, HSPA1A, HSPA1B, HSPB1, IER2, IFI27, IFI6, IFITM1, IFITM3, IGFL1, ISG15, JUNB, KRT14, KRT16, KRT17, KRT5, KRT6A, KRT6B, KRT6C, LGALS7, LGALS7B, LY6D, LYPD3, MIF, MT1X, NFKBIA, NME2, PRDX2, RPL17, S100A10, S100A14, S100A2, SFN, TUBB2A, TXN, UBE2L6, WDR83OS

Column: Table2.xlsx-Sheet1-Unnamed_67
Genes (50): ANXA1, ATP1B3, ATP6V1F, BST2, CA2, CD74, CSTB, CXCL1, CXCL2, CXCL3, DUSP1, EEF1G, EFNA1, FOS, FTH1, FTL, G0S2, GABARAP, GEM, GPX4, HSPA1A, HSPA1B, IER2, IFI27, IFI6, IFITM1, IFITM3, IL32, ISG15, JUNB, KRT14, LGALS1, LY6E, MIF, MRPL14, MRPS24, MT2A, NFKBIA, NINJ1, PMAIP1, PPP1R15A, PRDX2, RNF181, S100A10, S100A6, TNF, TNFRSF12A, UBE2L6, WDR83OS, ZFP36

Column: Table2.xlsx-Sheet1-Unnamed_68
Genes (50): ANP32B, ANXA1, CALML3, CDC20, CENPW, CKS1B, COX8A, COXFA4L2, CXCL14, CYC1, DCTPP1, EIF4EBP1, ERH, FOS, FTH1, FTL, GMNN, HMGB2, HSPA1A, HSPA1B, IER2, IFI27, IFI6, IFITM1, IFITM3, ISG15, JUNB, KRT14, KRT5, LAMB3, LDHB, LY6E, MIF, MRPL14, MT2A, NFKBIA, NME2, PCNA, POLR2G, PRDX2, PSMB3, PSMB9, PTTG1, RNASEH2A, RPL17, TK1, TNFRSF12A, TXN, WDR83OS, ZWINT

Column: Table2.xlsx-Sheet1-Unnamed_69
Genes (50): ANXA1, APOBEC3A, CA2, CD24, CLIC3, CNFN, CRYAB, CSTA, CSTB, DDIT4, EEF1G, EFNA1, FABP5, FTH1, FTL, HSPA1A, HSPA1B, HSPB1, IER2, IFI27, IL1RN, JUNB, KLK10, KLK5, KLK7, KLK8, KRT14, KRT15, KRT16, KRT17, KRT5, KRT6A, KRT6B, KRT6C, KRT7, KRTDAP, PPP1R15A, PRSS3, RBP1, RPL17, S100A10, S100A14, S100A8, S100A9, S100P, SBSN, SLPI, SPRR1B, SULT2B1, TM4SF1

Column: Table2.xlsx-Sheet1-Unnamed_70
Genes (49): ADM, ANXA1, ATP1B3, COL17A1, DUSP1, EFNA1, F3, FOS, FTH1, FTL, G0S2, HSPA1A, HSPA1B, HSPA6, HSPB1, IER2, IER3, IFI27, IFI6, IFITM1, IFITM3, ISG15, JUNB, KRT14, KRT15, KRT17, KRT5, KRT6A, LAMB3, LGALS1, LGALS7B, LY6E, MIF, MT2A, NDUFA1, NFKBIA, NME2, PPP1R15A, PRDX2, PTHLH, RPL17, S100A10, S100A2, S100A6, SFN, TNFRSF12A, TXN, WDR83OS, ZFP36

Column: Table2.xlsx-Sheet1-Unnamed_71
Genes (50): ANXA1, APMAP, BST2, C12orf75, CAV1, COL17A1, CYC1, DAD1, EEF1G, FOS, FTH1, FTL, GJB2, GPNMB, GPX4, HSPA1A, HSPA1B, IER2, IFI27, IFI6, IFITM1, IFITM3, IGFBP3, ISG15, JUNB, KRT14, KRT15, KRT5, KRT6A, LAMB3, LDHB, LGALS1, LGALS7B, LY6E, MFAP2, MIF, MT2A, OST4, PDLIM1, PRDX2, PTHLH, RBP1, RPL17, S100A10, S100A2, STOML2, TRMT112, UBE2L6, VIM, WDR83OS

Column: Table2.xlsx-Sheet1-Unnamed_72
Genes (50): ANP32B, ARHGDIB, BCAS4, BRK1, C12orf75, CD22, CD37, CD48, CD52, CD53, CD74, CD79A, CD79B, CHCHD10, CKLF, CNPY3, COX8A, CRIP1, FTH1, GABARAP, GPX4, HLA-DMA, HLA-DRA, HLA-DRB1, HMGN3, HSPA1B, JUND, KGD4, LAPTM5, LCP1, LTB, MS4A1, NDUFA1, NDUFA2, NICOL1, OST4, OSTC, PFDN4, PPP1R15A, RAC2, RNASEK, RPL17, RPS4Y1, S100A10, TIMM13, TRAPPC1, TRMT112, UXT, VPREB3, WDR83OS

Column: Table2.xlsx-Sheet1-Unnamed_73
Genes (50): ANP32B, ARHGDIB, ATP6V1F, CD74, CHCHD10, CORO1A, COX8A, CRIP1, EEF1G, ERH, FABP5, FBL, FTH1, FTL, GPM6A, HIGD2A, HLA-DRA, HMGA1, HMGB2, LCP1, LDHB, LSM7, MIF, NDUFA1, NDUFAB1, NDUFB10, NDUFB3, NDUFB7, NDUFS5, NDUFS6, NME2, OST4, PCNA, PEBP1, PPP1R14B, PSMB3, PTTG1, RAC2, ROMO1, RPL17, RPL22L1, RPS4Y1, SF3B5, SNRPC, SRM, SSNA1, TOMM6, TRMT112, TXN, VIM

Column: Table2.xlsx-Sheet1-Unnamed_74
Genes (50): ABRACL, APEX1, ARHGDIB, BACC1, BASP1, BTG2, CD74, CORO1A, CSTB, EEF1G, ERH, FABP5, FTH1, FTL, GTF3C6, HLA-DRA, HMGA1, HMGB2, LDHB, LSM10, LSM2, LSM7, MIF, MRPL1, MRPL41, NDUFA1, NDUFAB1, NDUFB3, NDUFB7, NDUFS5, NDUFS6, NME2, ODC1, OST4, PEBP1, PPP1R14B, PRDX2, PSMB3, RGS10, RNASEK, ROMO1, RPL17, RPL22L1, RPS4Y1, SMS, TEN1, TOMM6, TRMT112, TXN, VIM

Column: Table2.xlsx-Sheet1-Unnamed_75
Genes (50): ANP32B, ARHGDIB, BASP1, CD37, CD52, CD74, CD79A, CD79B, CDKN3, CORO1A, COX8A, CRIP1, EEF1G, ERH, FTH1, FTL, GABARAP, GCHFR, HLA-DRA, HLA-DRB1, HMGA1, HMGB2, LAPTM5, LCP1, LDHB, LTB, MARCKSL1, MEF2B, MIF, MS4A1, NDUFA1, NDUFB10, NDUFB3, NDUFS5, NME2, OST4, PCNA, POLR2J, PTTG1, RAC2, RGS13, ROMO1, RPL17, S100A10, TCL1A, TOMM6, TOP2A, TRMT112, UBE2C, VPREB3

Column: Table2.xlsx-Sheet1-Unnamed_76
Genes (50): ANP32B, BACC1, BASP1, C12orf57, CCL14, CCL19, CCL21, CD74, COX8A, CRIP1, CSTB, EEF1G, EID1, FABP5, FTH1, FTL, GABARAP, GNG10, GPM6A, GPX4, GSTO1, HBA2, HLA-DRA, HLA-DRB1, HSPB1, ID2, IFITM3, IGFBP7, LGALS1, LGALS2, LSM7, LYZ, MARCKSL1, MIF, NDUFA1, NDUFA6, NDUFB7, NME2, OST4, PDLIM1, PSMB10, RAC2, RPL17, RPS4Y1, S100A10, S100A6, STOML2, TRMT112, TXN, VIM

Column: Table2.xlsx-Sheet1-Unnamed_77
Genes (50): ABRACL, ALYREF, ANP32B, C12orf57, CCDC167, CCNB1, CCNB2, CDC20, CDK2AP2, CDKN3, CENPW, CKS1B, CKS2, COX14, COX8A, DAD1, EMC9, EVI2B, GMFG, HMGB2, MRPL41, MRPL47, NDUFA1, NDUFA6, NDUFA7, NDUFB3, NDUFB6, NDUFB7, NDUFS5, NUDT1, OST4, PEBP1, PMVK, POLR2K, POP7, PPDPF, PSMB3, PTTG1, RAC2, RNF181, ROMO1, RPL39L, TIMM10, TK1, TMEM160, TOMM6, TOP2A, TRAPPC1, TYMS, UBE2C

Column: Table2.xlsx-Sheet1-Unnamed_78
Genes (49): ANP32B, ARHGAP15, BST2, BTG2, C12orf57, C1orf56, CD22, CD37, CD3E, CD48, CD52, CD69, CD74, CD83, CORO1A, CXCR4, CYTIP, DUSP1, EEF1G, EGR1, FOS, FOSB, FTH1, FTL, GIMAP7, HCLS1, HLA-DRA, HLA-DRB1, HSPA1A, HSPA1B, HSPB1, IER2, IKZF1, JUNB, JUND, KLF2, LTB, LY9, MS4A1, PPP1R15A, PPP1R35, PRDX2, PSMB9, RCSD1, RGS2, RPL17, SAP25, TSTD1, TXNIP

Column: Table2.xlsx-Sheet1-Unnamed_79
Genes (50): ARHGDIB, BRK1, CCDC85B, CD37, CD48, CD52, CD53, CD74, CD79A, CD79B, CHCHD10, CORO1A, EEF1G, FBL, FTH1, FTL, GPSM3, GPX4, GTF3C6, HCLS1, HLA-DRA, HLA-DRB1, HMGA1, ID3, JUNB, JUND, LDHB, LSM7, LTB, MIF, MS4A1, NDUFA1, NDUFS6, NME2, OST4, PSMB10, PSMB9, RAC2, RNASEK, RPL17, RPL22L1, RPS4Y1, S100A4, S100A6, STOML2, TCL1A, TMEM256, TOMM6, TXN, VIM

Column: Table2.xlsx-Sheet1-Unnamed_80
Genes (50): BTG2, CD74, CD79B, CORO1A, CRIP1, CXCR4, DUSP1, EEF1G, EGR1, FBL, FCRL2, FOS, FOSB, FTH1, FTL, GABARAP, GMFG, HCLS1, HIGD2A, HLA-DRA, HLA-DRB1, HMGN3, HSPA1A, HSPA1B, IER2, IKZF1, ITM2C, JUND, KLF2, LAPTM5, LSM7, LTB, MAGEF1, MIF, MRPS12, MS4A1, MZB1, PEBP1, PPP1R15A, PRDX4, RPL17, SDF2L1, SF3B5, SRM, TMEM208, TRAPPC1, TXNIP, UBALD2, VIM, ZFP36

Column: Table2.xlsx-Sheet1-Unnamed_81
Genes (50): ANP32B, ATP6V1F, BST2, CCDC167, CHCHD10, COX8A, DAD1, FTL, HIGD2A, HMGB2, HMGN3, JTB, MIF, MRPL14, MRPL40, MRPL41, MRPL54, MRPS34, MZB1, NDUFA1, NDUFA2, NDUFA7, NDUFAB1, NDUFB10, NDUFB3, NDUFB7, NDUFS5, NDUFS6, NME2, OST4, OSTC, PEBP1, POLR2J, PSMB3, ROMO1, RPL22L1, SDF2L1, SF3B5, SRGN, SRM, TIMM10, TIMM13, TIMM8B, TMEM160, TMEM256, TNFRSF17, TOMM6, TRMT112, TXN, UXT

Column: Table2.xlsx-Sheet1-Unnamed_82
Genes (50): ALYREF, ANP32B, ANXA1, APEX1, BTG2, CCDC85B, CD37, CD52, CD69, CD74, CXCR4, DAD1, EEF1G, EGR1, EMP3, ERH, FOS, FOSB, FTL, GABARAP, HCST, HLA-DRA, HLA-DRB1, HMGA1, HSPA1A, HSPA1B, IER2, ISG15, JUNB, JUND, KLF2, LDHB, LTB, MIF, MS4A1, MYBL2, MZB1, NFKBIA, NME2, OST4, PPP1R15A, RPL17, RPS4Y1, S100A10, SDF2L1, SKAP1, SRGN, TCL1A, TXNIP, VIM

Column: Table2.xlsx-Sheet1-Unnamed_83
Genes (50): ADIRF, ANXA1, AQP3, C19orf33, CALML3, CALML5, CRABP2, CSTA, CSTB, DEFB1, FABP5, FTH1, FTL, HSPB1, IFI27, IFI6, IFITM3, ISG15, KRT14, KRT16, KRT17, KRT5, KRT6A, KRT6B, KRT6C, KRTDAP, LY6D, MIF, MT2A, NDUFS5, NDUFS6, PI3, PPDPF, RPL17, S100A10, S100A14, S100A2, S100A6, S100A7, S100A8, S100A9, SAA1, SBSN, SERPINB1, SFN, SLPI, SPRR1B, SPRR2A, SPRR2D, TXN

Column: Table2.xlsx-Sheet1-Unnamed_84
Genes (50): ADIRF, ANXA1, C19orf33, CD74, DUSP1, FABP5, FOS, FOSB, FTH1, FTL, GPX4, HES1, HSPB1, IER3, IFI27, IFI6, IFITM3, IGFBP6, IGFBP7, ISG15, JUNB, JUND, KRT14, KRT16, KRT17, KRT5, KRT6A, LGALS1, LY6E, MIF, MT1E, MT1X, MT2A, NDUFB10, NDUFB7, NDUFS5, NDUFS6, NFKBIA, NRARP, PPP1R15A, PTMS, RHOB, RPL17, S100A10, S100A2, S100A6, S100A8, S100A9, SFN, TXN

Column: Table2.xlsx-Sheet1-Unnamed_85
Genes (50): ALOX5AP, ANP32B, ARHGDIB, BATF, BST2, CD2, CD3D, CD3E, CD52, CD53, CKLF, CKS2, COX8A, CRIP1, CXCL13, EEF1G, ERH, FABP5, FTH1, FTL, GMFG, HCST, HMGB2, IFI6, IL32, ISG15, ITM2A, LDHB, LSM7, LY6E, MIF, MT2A, NDUFA1, NDUFB10, NDUFS5, NDUFS6, OST4, PCNA, PFDN2, PSMB3, RPL17, RPS4Y1, S100A10, S100A4, S100A6, SRGN, TOMM6, TRMT112, TXN, VIM

Column: Table2.xlsx-Sheet1-Unnamed_86
Genes (50): ABRACL, ANP32B, ATP6V1F, BANF1, BCAS2, CAV1, CBR1, CENPW, COX8A, DAD1, EIF4EBP1, EMC6, ERH, FGFBP1, GTF3C6, HIGD2A, ID3, LDHB, MAGOH, MRPL14, MRPL18, MRPL36, MRPL40, MRPL41, MRPS34, MT1E, NDUFA1, NDUFA7, NDUFA8, NDUFAB1, NDUFB6, OST4, PDLIM1, PEBP1, PFDN2, PLP2, POLR2I, POLR2K, PPP1R14B, PRDX2, PSMB3, RPL22L1, SAA1, SF3B5, SNRPC, TIMM8B, TMEM141, TOMM6, TRAPPC1, TRMT112

Column: Table2.xlsx-Sheet1-Unnamed_87
Genes (50): ARHGDIB, ATP1B3, BTG2, CCL4, CCL4L2, CCL5, CD2, CD52, CD69, CD74, CKS2, CORO1A, CRIP1, CSTB, CXCL13, CXCR4, DDIT4, DUSP1, FABP5, FOS, FOSB, FTH1, FTL, GZMA, HLA-DRA, HLA-DRB1, HSPA1A, HSPA1B, HSPB1, IER2, IFNG, IL32, ISG15, JUNB, JUND, LY6E, MIF, MT2A, NDUFS5, NFKBIA, PMAIP1, PPP1R15A, RAC2, RGS1, RPL17, S100A10, SLC7A5, SRGN, TXNIP, VIM
